Source: Rummagene, which extracts columns of genes from supplementary tables. Genes are given as human symbols even where the study used another organism, and not in the table's order.

Genes (10): AIM2 IL6 NLRP3 NLRP1 TNF HMGB1 NLRC4 GFAP TLR4 CD163
Column: v1.xml-Table_1-Gene

Paper: PMC7572608
